Paper: PMC4035062
Source: Rummagene, which extracts columns of genes from supplementary tables. Genes are given as human symbols even where the study used another organism, and not in the table's order.

Column: 12864_2013_Article_6033.nxml--Motif_name
Caption: the HSEL and MSEL revealed that several response elements such as TP63, TFCP2, SMAD3, NF**1**  Motif enrichment in cell type specific enhancersTP63FOSFOXA1FOXA2TCF4FOXI1FOXF2FOXD1NR4A2MAFFOXQ1FOXO3MYBBACH2RORANFATC2TFCP2ELK1SMAD3NFE2L2HLTFPPARANFYAGABPANF1EP300ZEB1
Genes (27): BACH2 ELK1 EP300 FOS FOXA1 FOXA2 FOXD1 FOXF2 FOXI1 FOXO3 FOXQ1 GABPA HLTF MAF MYB NF1 NFATC2 NFE2L2 NFYA NR4A2 PPARA RORA SMAD3 TCF4 TFCP2 TP63 ZEB1

Column: 12864_2013_6033_MOESM2_ESM.xls-Table_S9-Table_S9_Motif_enrichment_in_poised_HSEL_and_active_HSEL
Caption: 110,715 peaks in both cell types. Unlike other histone marks such as H3K4me3 and H3K**2**  Additional file 2: Table S1. ChIP-seq and FAIRE-seq peak statistics; Table S2. ChIP-seq and FAIRE-seq peak statistics for replicates; Table S3. Overlapped ChIP-seq peak statistics for replicates; Table S4. HMEC Specific Enhancer Loci coordinates and status; Table S5. MDAMB231 Specific Enhancer Loci coordinates and status; Table S6. Expression analyses on nearby genes of cell type specific enhancer and shared enhancer; Table S7. Shared Enhancer Loci coordinates; Table S8. Expression analyses on genes at each distance interval of cell type specific enhancer and shared enhancer; Table S9. Motif enrichment in poised HSEL and active HSEL; Table S10. Motif enrichment in poised MSEL and active MSEL; Table S11. Number of nearby genes (100 kb) for unique HSEL and MSEL in each expression level category; Table S12. Active HSEL and their putative target genes; Table S13. Active MSEL and their putative target genes; Table S14. Gene Ontology in process comparison between HMEC selected genes and randomly selected overexpressed genes in HMEC (n = 316); Table S15. Gene Ontology in process comparison between MDAMB231 selected genes and randomly selected overexpressed genes in MDAMB231 (n = 342); Table S16. Gene Ontology in process comparison between HMEC selected genes and randomly selected overexpressed genes in MDAMB231 (n = 342); Table S17. Gene Ontology in Process comparison between MDAMB231 selected genes and randomly selected overexpressed genes in HMEC (n = 316); Table S18. List of the selected MDAMB231 genes found in top 10 percent overexpressed genes in breast tumors; Table S19. List of the selected HMEC genes found in top 10 percent underexpressed genes in breast tumors; Table S20. Oligonucleotide sequences used for ChIP-qPCR and RT-qPCR. (XLS 657 KB)
Genes (14): BHLHE41 FOXA1 FOXA2 FOXF2 FOXQ1 GABPA HMGA1 NFATC2 NFIC NR3C1 PBX1 TFAP2A TFCP2 VDR

Column: 12864_2013_6033_MOESM2_ESM.xls-Table_S12-Unnamed_3
Genes (312): ADAMTS3 ADGRA3 ADGRF1 ADGRF4 AHCYL2 AIG1 ALDH4A1 AMOTL1 ANO4 ARHGAP26 ARHGEF4 ARTN ATG5 ATP1B3 ATP2A2 ATP6V1G1 AVPI1 BCAS4 BDKRB2 BICD2 BOC C12orf60 C1orf74 CALD1 CALML3 CAMP CCDC25 CCDC93 CCN6 CD59 CDCP1 CDH1 CDH3 CDKN2B CELSR2 CFAP263 CHPF CHST3 CLDN1 CLMB CLMN CLSTN1 CLU CMTM6 CNOT4 COBLL1 COG3 COL17A1 CPA4 CSNK2A2 CSRP1 CTNND1 CTSB CTSC CXCL14 CXCL8 CYB561A3 DAAM1 DDR1 DEPDC7 DLX2 DNAJC18 DOK7 DSC2 DSC3 DST ENDOD1 ENTPD7 EPHB3 ERICH5 ETS2 EVC EVC2 F11R FAM110C FBLIM1 FEM1B FGF1 FHL2 FILIP1L FLRT2 FRMD4B FXYD5 FYN G3BP1 GABARAPL2 GAS1 GCLM GEN1 GIMAP8 GJB3 GJB5 GPR39 GRAMD2A GRAMD2B GRB14 GRHL2 GSAP GSK3B GSTO2 GTF2F2 GTF2H1 H1-10 HBEGF HK2 HMCES HMGA2 HOXA1 HOXA10 HOXA2 HOXA3 HOXA5 HOXA7 HOXA9 HPS5 HSD11B1 HTR7 HTRA1 IGFBP7 IL1A IL1B IL1RN INPP4A IRF6 IRX2 IRX4 ITGB8 ITPKB ITPR2 ITPRIP IVL KANK1 KCNS3 KCTD1 KCTD15 KDM4A KDSR KLC1 KLK10 KLK5 KLK6 KLK7 KLK8 KRT5 KRT6A KRT6B KRT75 LAD1 LAMC2 LCE1B LPCAT2 LRPAP1 LRRC49 MARVELD1 MAST4 MATN3 MBD2 MED13L MEX3C MGP MICALL1 MMP2 MOV10 MTAP MTHFD1L MTSS1 MTURN MTUS1 MYL9 MYO1B MYO1E MYO5B NDFIP2 NHS NHSL1 NID1 NIPAL2 NRBP2 NRP2 NT5DC3 NTM OBSL1 PAFAH2 PALM2AKAP2 PAQR7 PARD6G PDCD4 PELI1 PFKFB2 PHLDA3 PHLDB2 PI4K2A PISD PLCXD2 PLEKHG3 PLXNA1 POP1 PPP3CC PREP PRSS12 PRSS8 PSD3 PSTPIP2 PTGFRN PTHLH PTK7 PTPRF PYCARD RAB7A RAPGEF5 RASSF6 RBBP8 RIMS2 RIPK4 RNF141 RNF19B RNF7 RYBP S100A11 S100A13 S100A14 S100A2 S100A7 SACK1H SCARA3 SCHIP1 SCN4B SDC1 SDK2 SERPINB13 SERPINB2 SERPINB3 SERPINB4 SERPINB5 SERPINB7 SESN3 SETBP1 SGK1 SH3TC1 SIRPA SLC25A30 SLC2A9 SLC31A2 SLC39A14 SLC4A3 SLC6A11 SLC7A8 SMOC1 SNAI2 SORL1 SPARC SPEG SPOCK1 SPRR1A SPRR1B SRPK2 SRSF8 SSPN STAT4 STAU2 STK17A STK3 STN1 SUGCT SULF2 SUPT7L SUSD6 TANC1 TCP11L1 TDG TFCP2L1 TGFA THEM4 TIPARP TMEM231 TMEM40 TNFRSF25 TP63 TRAF3IP2 TRAF3IP3 TRAF7 TRAK1 TREM2 TRIM29 TRIP6 TSHZ3 TSLIG2 TTC12 TTC39B TUBE1 TUG1 UBXN6 USP18 USP31 USP40 VDR VGLL4 VPS36 VPS4B VPS53 WDR91 WWOX XG ZBED2 ZFP90 ZNF133 ZNF286A ZNF516 ZNF532 ZNF623 ZNF668 ZNF750

Column: 12864_2013_6033_MOESM2_ESM.xls-Table_S13-Unnamed_3
Genes (335): ABCC4 ABLIM3 ACYP1 ADCY7 ADGRD1 AGPAT1 ANAPC1 ANKRD28 ANKRD29 ANKRD37 AP1M1 APBA2 APOLD1 ARB2A ARHGAP42 ARHGAP45 ARHGEF12 ARRB1 ARRDC2 ASF1B ASPSCR1 ASXL1 ATP5MC1 ATP5MG B3GALNT2 BAZ1B BCAT1 BCAT2 BCL2L1 BCL2L12 BEND7 BIRC5 BMP4 BUB1B BYSL CALHM2 CARD8 CBFA2T2 CCDC107 CCDC15 CCDC77 CCNF CCT5 CD40 CD99L2 CDC14B CDC42BPA CDC42EP2 CDCA7L CDKN1B CDKN3 CEP192 CEP55 CEP72 CEP76 CIDEC CLPP CMBL COL5A1 COL6A1 COL6A2 COL6A3 COQ4 CRAT CRISPLD2 CSE1L CUX1 CYTH3 DDX11 DEAF1 DENND1A DENND4B DGAT2 DHCR7 DHX30 DIP2C DNASE1L1 DUSP1 DUSP4 DYNC2I1 DYNC2I2 EEF1E1 EFTUD2 EMD EMP3 EPB41L4B EPS15L1 ERGIC1 ESAM ESYT2 ETV1 EVI2B EZH1 F2RL1 FAM174B FAM20B FAM50A FBP1 FBXL13 FBXO17 FBXO45 FCGRT FLII FOXP1 FRMD3 G6PD GADD45B GATAD2B GCNT1 GHDC GLRB GLRX GNA13 GNG7 GOLM1 GPR19 GPSM3 GSTM1 GSTM2 GSTM3 GTPBP10 H1-2 HACD1 HASPIN HES4 HIBADH HNRNPU HOPX HRH1 IFI27 IGFBPL1 IL17RC IL27RA ILRUN ING1 IRF7 ISG15 ITGAE JADE2 JTB KANK2 KCTD20 KIF2C KLF2 KMT2A LAGE3 LARP4B LDLR LGALS8 LIMD1 LLGL2 LMNB1 LMO7 LOXL4 LPAR1 LPCAT1 LRP2BP LRP6 LSM14A LSM6 LTBP1 MACROH2A1 MADD MAP1S MARCHF3 MCM10 ME3 MED20 MERTK MKKS MKLN1 MLPH MLXIP MTMR1 MTX2 MYBL2 NCAPG2 NDUFB6 NEBL NELFE NEURL1B NFATC2 NHLRC2 NICN1 NINJ2 NOP14 NPC1 NPR3 NR1H3 NR2F1 NRDC NRGN NRSN2 NSD1 NSD2 NUP160 OGA OGDH OTUD3 OTULINL P2RX5 PABPC1L PAPOLA PAPSS2 PARD3B PATL1 PBX2 PCGF5 PDGFC PDK1 PDK4 PDLIM5 PHACTR4 PHTF1 PIN1 PITX1 PKN3 PLCE1 PLD5 PLLP PLXNA3 PMP22 PNMA2 PODXL POGK POLD1 POLG2 PPARG PPP2R3C PPT2 PRDX3 PSMG4 PTBP1 PTPRJ PYROXD2 RAB20 RASA3 RASD1 RBIS RBMS3 RDX RERE RGS10 RHOBTB3 RICTOR RLF RNF5 RPL10 RPL31 RPRD1B RPS6KB1 RRAS RREB1 RRM2 SAMD1 SBF2 SCCPDH SDHA SEC24A SEMA4D SEPHS1 SFT2D1 SH3GLB2 SIX2 SLC10A3 SLC25A23 SLC25A4 SLC37A2 SLC43A1 SLC43A3 SNF8 SNRPA SNX25 SPATA33 SPC24 SPDEF SPON2 SPRING1 SPRY4 SPTAN1 SRSF6 SSR1 ST6GALNAC4 STAT5B STIP1 STK38 STK4 STK40 STX1A STYXL1 SUSD1 SYNM TAF5 TBC1D8 TBCC TBCE TBL2 TDP1 TFF2 TFF3 TGM2 THADA THRAP3 TK1 TLCD2 TLN1 TMC6 TMEM120A TMEM42 TMEM45B TNFRSF1B TNRC6C TOX2 TP53BP2 TPX2 TRDMT1 TRERF1 TRIO TRIP10 TSEN15 TTI1 TUBB2A UBR2 UCP2 UQCC1 VIM VTI1A WRAP53 ZFP82 ZNF347 ZNF415 ZNF439 ZNF440 ZNF652 ZNF700

Column: 12864_2013_6033_MOESM2_ESM.xls-Table_S18-Table_S18_List_of_the_selected_MDAMB231_genes_found_in_top_10_percent_overexpressed_genes_in_breast_tumors
Genes (59): ASF1B ASPSCR1 B3GALNT2 BCL2L12 BIRC5 BUB1B BYSL CBFA2T2 CCNF CCT5 CDKN3 CEP55 COL5A1 CSE1L DENND1A DYNC2I2 EPS15L1 ERGIC1 FAM20B GOLM1 GPR19 HASPIN HNRNPU IRF7 ISG15 JTB KIF2C LAGE3 LARP4B LGALS8 LLGL2 LPCAT1 MACROH2A1 MCM10 MTMR1 MYBL2 NCAPG2 NEBL NRSN2 NSD2 PBX2 PHTF1 PITX1 POGK PTBP1 PTPRJ RBIS RRM2 SAMD1 SPC24 STIP1 STK4 STX1A TBCE TBL2 TDP1 TK1 TMC6 TPX2

Column: 12864_2013_6033_MOESM2_ESM.xls-Table_S19-Table_S19_List_of_the_selected_HMEC_genes_found_in_top_10_percent_underexpressed_genes_in_breast_tumors
Genes (53): ADGRA3 AMOTL1 ANO4 ARHGEF4 ATP2A2 AVPI1 BOC CALD1 CCDC93 CD59 COBLL1 COL17A1 CSNK2A2 CTNND1 DNAJC18 DST ETS2 FLRT2 GAS1 GIMAP8 HOXA2 HOXA3 HOXA5 HOXA7 HOXA9 KANK1 LPCAT2 MTURN MTUS1 MYL9 NDFIP2 NT5DC3 OBSL1 PDCD4 PELI1 PHLDB2 PLEKHG3 PRSS12 SCHIP1 SCN4B SETBP1 SGK1 SIRPA SMOC1 SNAI2 SSPN STN1 SUPT7L TIPARP TRAK1 TSLIG2 TUBE1 USP31
